Gene lists read by software from the paper's tables and supplementary files (Rummagene). Names were converted to human gene symbols, whatever the organism studied; row order is not kept.

Genes (1461): AAR2 AARS1 AATF ABCA2 ABCG1 ABHD12B ABHD17B ABL1 ABLIM3 ACAT2 ACBD5 ACBD7 ACLY ACOX3 ACP1 ACSL4 ACSS2 ACTA1 ACTC1 ACTG2 ACTN3 ACTR6 ACY1 ADAM17 ADAM22 ADAMTS1 ADAMTS19 ADAMTS5 ADGRL4 ADM AFAP1L2 AFDN AGBL1 AGFG2 AHCY AHSA1 AK1 AKAP10 AKAP12 ALCAM ALDH18A1 ALKAL2 ALKBH3 AMBRA1 ANAPC10 ANGPTL2 ANK1 ANK3 ANKH ANKRD39 AP1AR AP1S2 APBA1 APCDD1 ARF4 ARHGAP11A ARHGAP26 ARHGAP31 ARHGAP40 ARHGDIA ARHGEF11 ARHGEF25 ARID4A ARL4A ARL8A ARL8B ARMC6 ARMH3 ARNT2 ARPC5L ASB9 ASF1B ASPNAT ATAT1 ATF3 ATG2A ATG3 ATG7 ATL2 ATN1 ATOH8 ATP1B1 ATP2A2 ATP2A3 ATP6AP1 ATP6V0B ATP6V0D1 ATP6V1B2 ATP6V1G1 ATP6V1H ATP8A1 AURKA AXIN1 AXIN2 B4GALNT4 B4GALT2 B4GALT5 BAG3 BAMBI BBLN BCL11A BCL11B BLOC1S5 BMP2 BOD1 BOP1 BORCS6 BPNT2 BRINP2 BRMS1 BRMS1L BRPF1 BRPF3 BSCL2 BTBD8 BTG1 BTG2 BTRC BUD31 BZW2 C1QC C1QTNF4 C1R C3 CA10 CA11 CABLES1 CACNB2 CACNB3 CACNG4 CADM4 CALCRL CALM2 CAMK2G CAMK4 CAMSAP3 CAPG CAPN7 CAPNS1 CARD19 CARNS1 CASD1 CASQ1 CASTOR1 CASZ1 CAVIN1 CBFB CBL CBLB CCDC33 CCDC88C CCN1 CCN2 CCNA2 CCNB1 CCNC CCND3 CCNE2 CCT8 CD151 CD164 CD24 CD34 CD44 CD81 CD82 CDC20 CDC37 CDC42EP1 CDC45 CDCA7L CDH11 CDH18 CDH2 CDK2AP2 CDK5RAP3 CDKL5 CDKN1B CDKN2D CDON CDYL2 CEBPA CEBPD CENPF CERS6 CFAP144 CFAP410 CFL2 CHAF1A CHAMP1 CHCHD2 CHGB CHL1 CHMP1B CHMP2A CHMP4B CHMP6 CHPT1 CHST11 CHURC1 CIAO2B CITED2 CITED4 CIZ1 CKB CKM CKS1B CKS2 CLDN5 CLPTM1 CLTA CLU CMC1 CNDP2 CNIH4 CNKSR3 CNMD CNN3 CNOT11 CNOT3 CNOT9 CNPY3 CNTN1 COBLL1 COL11A1 COL11A2 COL12A1 COL14A1 COL17A1 COL1A1 COL1A2 COL20A1 COL2A1 COL3A1 COL4A1 COL4A2 COL5A1 COL5A3 COL6A1 COL6A2 COL6A3 COL8A1 COL8A2 COL9A1 COMTD1 COPS4 COPS7A COPS7B COPS8 COPZ2 COQ7 CPAP CPD CPE CPEB1 CPEB4 CPNE2 CPQ CPSF3 CRAMP1 CREB3L1 CRIP1 CRNKL1 CS CSDC2 CSK CSTF3 CTDP1 CTNNA3 CTNNBL1 CTSD CXCR4 CYSTM1 CZIB DACH1 DAP3 DBF4 DBI DBNDD2 DCLK3 DCP1A DCPS DCTD DDHD1 DDHD2 DDIT4 DENND2C DENND2D DES DGKZ DHX15 DHX30 DIO2 DIP2B DIPK1A DIRAS1 DKK2 DKKL1 DLK1 DLL4 DLX3 DMD DNAJB14 DNAJB6 DNAJC11 DNAJC15 DNAL4 DNALI1 DNLZ DOCK10 DOHH DOK6 DOP1A DPY19L3 DPY19L4 DPY30 DPYSL4 DR1 DRC9 DSCAM DSG4 DTNA DTX4 DUS3L DUS4L DUSP5 DUSP6 DUSP8 DUT DXO DYNC2LI1 DYNLRB1 DYRK3 E2F4 E2F6 EAF1 EAF2 EARS2 EBF1 EBF3 EDEM2 EDEM3 EDN1 EDN3 EDNRA EDNRB EEF1A2 EEF1AKMT2 EFHD1 EFHD2 EFNA2 EFNA3 EFNB2 EFNB3 EGR1 EGR3 EIF2B1 EIF2B2 EIF2S1 EIF3I EIF4EBP1 EIF5A2 ELK1 ELK3 ELK4 ELN ELOA ELOVL1 ELOVL4 EMC10 EMC3 EMC7 EMILIN1 EMILIN2 EML3 EML4 EMP1 ENC1 ENDOD1 ENPP1 ENTPD3 EPAS1 EPB41L1 EPB41L5 EPHA5 EPM2A ERGIC2 ERLIN2 ESAM ESRP1 ETS1 ETV3 ETV5 EXO1 EXOC1 EXOSC7 EXTL2 EYA2 EZR F11R F3 F8 FAAP100 FABP7 FAM110B FAM120A FAM185A FAM20B FAM241A FAM3A FAM89A FANCD2 FASTKD1 FAT4 FBXL20 FBXO28 FBXO33 FBXO42 FBXO5 FBXO8 FBXW11 FBXW4 FGD3 FGD5 FGF9 FGFR4 FGGY FH FHL1 FIGN FLRT2 FLRT3 FLT1 FLT4 FMC1 FNBP1L FNIP2 FOS FOXC1 FOXD2 FOXD3 FRAS1 FST FTH1 FXR1 FXYD6 FZD1 FZD3 FZD5 FZD7 FZD9 G0S2 GABPA GADD45A GADL1 GALNT10 GANAB GAP43 GAS1 GAS6 GAS7 GATA2 GATD1 GBA2 GCA GCC2 GDA GFPT1 GFRA1 GFRA2 GGCX GIT1 GJB2 GJC1 GLIS2 GLRB GLRX GNAO1 GNG4 GNL1 GNPAT GNPDA2 GOLGA7 GON4L GOSR1 GOT1 GPAT3 GPAT4 GPM6B GPNMB GPR137 GPR137B GPR180 GPR27 GPR85 GRB2 GREM2 GRHL3 GRHPR GRIA3 GSDME GTF2B GTF2E2 GTF2H2 GTF2H5 GTF2IRD1 GTF3C6 GTPBP2 GTPBP4 GYG1 GYS1 GYS2 HAT1 HAX1 HDAC2 HEMGN HES4 HEY2 HHAT HIF1AN HIP1R HMBS HMGB2 HMGCR HMGCS1 HMGXB3 HNRNPDL HOXA11 HOXA7 HOXC13 HPCAL1 HPSE2 HSD17B12 HSPA13 HSPA2 HSPA5 ID2 IER2 IER3 IER5 IFFO1 IFT22 IFT25 IFT27 IGF2 IGFBP1 IGFBP2 IGFBP5 IGFBPL1 IGSF11 IGSF9 IKZF1 IKZF5 IMMP1L IMPDH2 INAFM2 INAVA INHBA INKA1 INPP5F INTS12 IPMK IPO13 IPO9 IRS1 IRX3 ITGB8 ITPK1 IVD JAG2 JAZF1 JCAD JDP2 JUN KANSL3 KAT2A KAT8 KCNIP3 KCNJ2 KCNK5 KCNQ3 KCTD10 KCTD13 KCTD15 KCTD17 KCTD3 KDM6B KHK KIAA1143 KIAA2012 KIF21B KIF25 KIF26B KIF3C KIFC1 KIFC3 KITLG KLF11 KLF18 KLF4 KLF5 KLF6 KLF8 KLF9 KLHDC8B KLHL12 KLHL13 KLHL2 KLHL41 KLHL5 KLHL7 KNOP1 KPNA1 KPNA6 KREMEN2 LATS2 LBH LBHD2 LCMT1 LDLRAD4 LEMD1 LGALS1 LGALS3 LGI4 LHFPL6 LIMD2 LIN9 LMAN2 LMBR1L LMO2 LMO7 LMX1B LOX LPCAT3 LRATD1 LRCH4 LRFN2 LRRC17 LRRC75A LRRCC1 LRRN1 LSM5 LSM6 LSM7 LSM8 LTBP2 LTBP3 LUC7L2 LYPD3 LYPLA1 LZIC MACROD1 MAFB MAFG MAGI3 MAGOH MAIP1 MAL2 MANBA MANF MAP1B MAP1LC3B MAP2K6 MAP3K11 MAP3K8 MAP7 MAP7D1 MAP7D2 MAPK13 MAPK8 MAPRE2 MAPRE3 MATN4 MAX MAZ MBD3 MCAM MCM7 MCRS1 MDFIC MDK MDM2 MEA1 MEAF6 MECOM MED12 MED15 MED25 MEF2C MEGF10 MEGF8 MEOX2 METTL15 METTL3 MFAP5 MGAT4A MGLL MGMT MGST3 MIF MIF4GD MIMS1 MIMS2 MITD1 MITF MKI67 MLF2 MMADHC MMP11 MMP2 MMS19 MND1 MOB4 MOGAT3 MORN4 MPC2 MRPL16 MRPL21 MRPL22 MRPL24 MRPL30 MRPL34 MRPL37 MRPL49 MRPL57 MRPS21 MRPS31 MRTFA MRTO4 MSI1 MSX1 MSX2 MTCH2 MTHFD2 MTIF2 MTRFR MTSS1 MTUS2 MVB12B MXD4 MYBL1 MYCL MYCN MYH11 MYL11 MYL4 MYO9A MYOD1 MYOG MYOM1 N4BP1 NABP2 NADSYN1 NAE1 NAGA NAT9 NAV1 NAV2 NCAM1 NCAN NCK2 NCKAP5 NCOA1 NDNF NDRG1 NDUFA13 NDUFA3 NDUFA7 NDUFA9 NDUFAF3 NDUFAF6 NDUFB1 NDUFB9 NDUFC2 NDUFS3 NDUFS4 NDUFS6 NDUFS8 NDUFV1 NEB NECAP1 NECTIN3 NEFH NEFM NEK2 NEK9 NELFE NELL2 NEURL1 NEUROD1 NEXN NFAT5 NFATC3 NFE2L1 NFIB NFIL3 NFKBIA NFU1 NFYA NHERF1 NHS NID1 NLGN3 NMT2 NOP16 NOPCHAP1 NOS3 NOTUM NOVA1 NPC2 NPL NPLOC4 NPPC NR2C1 NR4A3 NRCAM NRP1 NRP2 NRSN1 NSD2 NSG2 NTN4 NUAK1 NUBP2 NUBPL NUDCD2 NUDCD3 NUDT2 NUDT21 NUFIP2 NUP62CL NUP93 NUS1 NWD2 NXN OAZ1 OAZ2 OBSCN OCRL ODAD2 ODF2 OGFOD2 OPA3 OPTN ORC3 ORMDL1 OSBP2 OTOL1 OTUD1 OTUD4 OTULIN OXA1L P3H4 PAK6 PALD1 PAM PAM16 PAQR4 PARD6B PATL1 PAX9 PAXBP1 PBK PCBD2 PCBP4 PCDH1 PCDH11X PCDH9 PCGF1 PCOLCE PCSK6 PCYOX1L PCYT1A PCYT1B PCYT2 PDAP1 PDCL PDE4B PDE7A PDGFB PDGFRA PDIA5 PDLIM4 PDSS1 PDXDC1 PDXK PEF1 PELI2 PEX16 PEX2 PEX3 PFDN2 PFKFB3 PFKL PGAM2 PGD PGGT1B PGM2 PGM2L1 PGM3 PGRMC2 PHACTR2 PHACTR4 PHB2 PHC1 PHF12 PHF6 PHGDH PHLDA2 PHLDA3 PI4K2A PI4K2B PIGU PIK3R4 PIP4K2C PIP4P2 PIP5K1B PITPNC1 PLA2G12A PLCH1 PLEKHA3 PLEKHB2 PLK2 PLOD3 PLPPR1 PM20D1 POLD1 POLG2 POLR3A POMT2 PPA2 PPAN PPIF PPIL2 PPIL4 PPIP5K1 PPM1D PPP1CA PPP1R14C PPP1R17 PPP1R7 PPP1R9B PPP2R3A PPP5C PPP6C PPTC7 PPWD1 PQBP1 PRDX2 PRELID1 PRELID3B PREX1 PRKAG2 PRKCE PRKCI PRMT3 PROM2 PROSER3 PRPF8 PRR12 PRR14L PRR16 PRR7 PRX PRXL2A PSMB1 PSMB3 PSMB4 PSMB8 PSMB9 PSMD13 PSMG4 PTCH2 PTCHD1 PTDSS2 PTGER4 PTGR3 PTK7 PTN PTP4A1 PTPRB PTPRM PTPRO PTPRZ1 PTRHD1 PTX3 PXDC1 PXDN PXMP4 PYCR1 PYGM QDPR QRICH1 RAB11B RAB11FIP1 RAB11FIP2 RAB23 RAB24 RAB26 RAB28 RAB5B RAB6B RAB9A RABEP2 RABGGTB RABIF RAC1 RAD17 RAD51C RALGPS2 RAP2B RAPGEF5 RAPGEFL1 RARRES1 RASL11A RASSF1 RASSF5 RBBP8NL RBFOX1 RBIS RBM17 RBM22 RBM24 RBM34 RBM38 RBM4B RBP5 RBX1 RCAN1 RCN2 RCSD1 RDH10 REEP4 RER1 RET RFC3 RFT1 RFX1 RFX2 RGMB RGS14 RGS3 RHBDF2 RHOBTB1 RHOBTB2 RHPN2 RIOX1 RIPK4 RIT1 RMC1 RNF114 RNF126 RNF145 RNF146 RNF168 RNF41 RNLS ROBO4 ROMO1 ROR2 RP2 RPAP1 RPS6KB2 RRAGD RRAS2 RRM1 RRM2 RRP15 RRP36 RRP9 RSBN1L RSU1 RTBDN RTN4IP1 RTN4RL2 RUVBL2 S100A1 S100A13 SAMD1 SAMSN1 SAP130 SAP18 SAP30 SART1 SAT1 SATB1 SATB2 SBDS SCAI SCARA3 SCARF2 SCCPDH SCHIP1 SCN1B SCYL2 SDC2 SDC4 SDHAF3 SEC22B SELENOF SELENOK SELENOM SELENOS SEM1 SEMA3F SEMA4D SEMA6B SEPTIN11 SERPINE2 SERPINI1 SESN2 SESN3 SETD1A SFN SGCE SGCZ SH3BGR SHB SHH SHISA2 SHISA5 SHLD3 SHOC2 SIAH2 SIDT2 SIKE1 SIRAL1 SIRT7 SKA1 SKP1 SLAIN1 SLC10A3 SLC12A5 SLC1A1 SLC22A17 SLC25A14 SLC25A15 SLC25A17 SLC25A26 SLC25A37 SLC30A1 SLC30A5 SLC30A6 SLC35A3 SLC35B3 SLC35E3 SLC37A2 SLC37A3 SLC38A10 SLC38A12 SLC39A10 SLC39A8 SLC39A9 SLC41A1 SLC45A2 SLC60A1 SLC6A14 SLC6A9 SLC71A1 SLC9A7 SLIT2 SLIT3 SLITRK6 SMARCAD1 SMARCB1 SMARCD3 SMARCE1 SMG6 SMIM29 SMOC2 SMYD2 SNAI1 SNAI2 SNCB SNORC SNRNP40 SNRPE SNRPG SNX10 SNX12 SNX18 SNX19 SNX3 SNX5 SOCS3 SOCS4 SOCS7 SOSTDC1 SOX10 SOX21 SPAG1 SPAG5 SPARC SPATA2 SPC25 SPEG SPINT1 SPOCK3 SPON1 SPP1 SPRY4 SPTBN2 SQSTM1 SRD5A1 SREBF2 SRGAP2 SRP9 SRPX SRSF12 SRSF9 SS18 SSBP1 ST3GAL6 ST6GAL2 ST6GALNAC2 ST6GALNAC6 STAB1 STAB2 STAM2 STARD10 STC2 STK17B STMN2 STOX1 STRADA STRN STUM STX12 STXBP1 STYX SUB1 SUMF2 SUN1 SUPT4H1 SUSD6 SUV39H1 SYNPO2 SYT2 SYVN1 SZRD1 TACC2 TAFA3 TAGLN TAMALIN TANGO2 TANGO6 TBC1D22B TBC1D25 TBC1D4 TBC1D7 TBC1D8 TBCA TCEA2 TCIM TCTA TEK TENT2 TES TESC TEX55 TEX9 TGFA TGFB3 TGFBI TGIF1 THAP11 THBS1 THBS3 THG1L THOC1 THSD7A THSD7B THY1 TIMM10 TIMM13 TIMM17B TIMP1 TIMP3 TIPRL TJAP1 TKFC TM6SF1 TMC6 TMED4 TMEM11 TMEM120B TMEM132E TMEM14A TMEM150A TMEM167B TMEM170A TMEM177 TMEM178A TMEM185A TMEM192 TMEM198 TMEM214 TMEM216 TMEM222 TMEM242 TMEM263 TMEM38B TMEM39B TMEM47 TMEM50B TMEM52 TMEM63C TMEM86A TMEM87A TMSB4X TNC TNFAIP6 TNKS TNNC2 TNNI2 TNNT2 TNR TOM1L1 TOMM34 TOMM40L TOMM5 TOP2A TP53BP2 TP53RK TPH1 TPM1 TPM2 TPRA1 TPRN TRAF3IP2 TRAF4 TRAPPC13 TRAPPC2L TRAPPC3 TRIB2 TRIM2 TRIM32 TRIM37 TRNT1 TSC1 TSKU TSNARE1 TSPAN12 TSPAN17 TSPAN4 TSPAN7 TSPAN9 TTLL8 TTN TUB TUBB3 TUBB4A TUBB4B TULP3 TUSC2 TWIST1 TXLNG TXNDC12 TXNL1 TXNL4A TXNL4B TXNRD1 TXNRD2 TYMS TYW5 UBA3 UBE2A UBE2C UBE2G2 UBE2J1 UBE2J2 UBE2N UBE2S UBE2T UBE2V2 UBTD2 UBXN1 UCK2 UCKL1 UFC1 UFD1 UIMC1 UNC119B UROD UROS USF1 USP22 USP33 USP49 UVRAG VASH1 VAT1L VAV3 VCF1 VDAC3 VEGFC VIM VLDLR VOPP1 VPS26B VPS39 VWF WASF1 WBP11 WBP1L WBP2NL WDFY2 WDR36 WDTC1 WIF1 WIPF2 WIZ WSB2 WWOX XAB2 XPO7 XYLT1 YARS1 YIPF1 YIPF6 YOD1 YPEL1 ZBED1 ZBTB18 ZBTB2 ZBTB5 ZC3H4 ZCCHC14 ZCCHC4 ZCRB1 ZDHHC14 ZDHHC18 ZDHHC2 ZDHHC7 ZEB1 ZEB2 ZFP36L2 ZFTRAF1 ZIC2 ZMAT5 ZMIZ2 ZNF142 ZNF185 ZNF217 ZNF236 ZNF277 ZNF280D ZNF281 ZNF324B ZNF410 ZNF507 ZNF513 ZNF574 ZNF593 ZNF609 ZNF750 ZNHIT1 ZNRD2 ZUP1 ZXDC ZZZ3
Column: 12915_2024_2111_MOESM12_ESM.xlsx-DE_genes_test_across_cluster-gene

Paper: PMC11715542
